Source: Rummagene, which extracts columns of genes from supplementary tables. Genes are given as human symbols even where the study used another organism, and not in the table's order.

Genes (1428): ADNP AFF1 AFF2 AFF3 AFF4 AHR AHRR AIRE ALX1 ALX3 ALX4 AR ARGFX ARID1A ARID1B ARID2 ARID3A ARID3B ARID3C ARID4A ARID4B ARID5A ARID5B ARNT ARNT2 ARX ASCL1 ASCL2 ASCL3 ASCL4 ATF1 ATF2 ATF3 ATF4 ATF5 ATF6 ATF6B ATF7 ATOH1 ATOH7 ATOH8 BACH1 BACH2 BARHL1 BARHL2 BARX1 BARX2 BATF BATF2 BATF3 BAZ2A BAZ2B BBX BCL11A BCL11B BCL6 BCL6B BHLHA15 BHLHA9 BHLHE22 BHLHE23 BHLHE40 BHLHE41 BMAL1 BMAL2 BNC2 BSX CAMTA1 CAMTA2 CARHSP1 CBFB CDC5L CDX1 CDX2 CDX4 CEBPA CEBPB CEBPD CEBPE CEBPG CIC CLOCK CREB1 CREB3 CREB3L1 CREB3L2 CREB3L3 CREB3L4 CREB5 CREBL2 CREM CRX CSDC2 CSDE1 CTCF CTCFL CUX1 CUX2 DBP DBX1 DBX2 DDIT3 DEAF1 DLX1 DLX2 DLX3 DLX4 DLX5 DLX6 DMBX1 DMRT1 DMRT2 DMRT3 DMRTA1 DMRTA2 DMRTB1 DMRTC2 DMTF1 DNAJC1 DNAJC2 DPRX DRGX DUXA E2F1 E2F2 E2F3 E2F4 E2F5 E2F6 E2F7 E2F8 E4F1 EAF2 EBF1 EBF2 EBF3 EBF4 EGR1 EGR2 EGR3 EGR4 EHF ELF1 ELF2 ELF3 ELF4 ELF5 ELK1 ELK3 ELK4 EMX1 EMX2 EN1 EN2 EOMES ERF ERG ESR1 ESR2 ESRRA ESRRB ESRRG ESX1 ETS1 ETS2 ETV1 ETV2 ETV3 ETV4 ETV5 ETV6 ETV7 EVX1 EVX2 FERD3L FEV FEZF1 FEZF2 FIGLA FIZ1 FLI1 FOS FOSB FOSL1 FOSL2 FOXA1 FOXA2 FOXA3 FOXB1 FOXB2 FOXC1 FOXC2 FOXD2 FOXD3 FOXD4 FOXD4L1 FOXD4L3 FOXD4L4 FOXD4L5 FOXD4L6 FOXE1 FOXE3 FOXF1 FOXF2 FOXG1 FOXH1 FOXI1 FOXI2 FOXJ1 FOXJ2 FOXJ3 FOXK1 FOXK2 FOXL1 FOXL2 FOXM1 FOXN1 FOXN2 FOXN3 FOXN4 FOXO1 FOXO3 FOXO4 FOXO6 FOXP1 FOXP2 FOXP3 FOXP4 FOXQ1 FOXR1 FOXR2 FOXS1 GABPA GATA1 GATA2 GATA3 GATA4 GATA5 GATA6 GATAD1 GATAD2B GBX1 GBX2 GCM1 GCM2 GFI1 GFI1B GLI1 GLI2 GLI3 GLI4 GLIS1 GLIS2 GLIS3 GMEB1 GMEB2 GRHL1 GRHL2 GRHL3 GSC GSC2 GSX1 GSX2 GTF2I GTF2IRD1 GTF2IRD2 GTF2IRD2B GTF3A GZF1 HAND1 HAND2 HBP1 HDX HELT HES1 HES2 HES3 HES4 HES5 HES6 HES7 HESX1 HEY1 HEY2 HEYL HHEX HIC1 HIC2 HIF1A HINFP HIVEP1 HIVEP2 HIVEP3 HLF HLX HMBOX1 HMG20A HMG20B HMGA1 HMGA2 HMGB1 HMGB2 HMGB3 HMGXB3 HMGXB4 HMX1 HMX2 HMX3 HNF1A HNF1B HNF4A HNF4G HOMEZ HOPX HOXA1 HOXA10 HOXA11 HOXA13 HOXA2 HOXA3 HOXA4 HOXA5 HOXA6 HOXA7 HOXA9 HOXB1 HOXB13 HOXB2 HOXB3 HOXB4 HOXB5 HOXB6 HOXB7 HOXB8 HOXB9 HOXC10 HOXC11 HOXC12 HOXC13 HOXC4 HOXC5 HOXC6 HOXC8 HOXC9 HOXD1 HOXD10 HOXD11 HOXD12 HOXD13 HOXD3 HOXD4 HOXD8 HOXD9 HSF1 HSF4 HSFX1 HSFX2 HSFY1 HSFY2 ID1 ID2 ID3 ID4 IKZF1 IKZF2 IKZF3 IKZF4 IKZF5 INSM1 INSM2 IRF1 IRF2 IRF3 IRF4 IRF5 IRF6 IRF7 IRF8 IRF9 IRX1 IRX2 IRX3 IRX4 IRX5 IRX6 ISL1 ISL2 ISX JARID2 JDP2 JUN JUNB JUND KDM5A KDM5B KDM5C KDM5D KLF1 KLF10 KLF11 KLF12 KLF13 KLF14 KLF15 KLF16 KLF17 KLF2 KLF3 KLF4 KLF5 KLF6 KLF7 KLF8 KLF9 L3MBTL1 L3MBTL4 LBX1 LBX2 LCOR LCORL LEF1 LEUTX LHX1 LHX2 LHX3 LHX4 LHX5 LHX6 LHX8 LHX9 LIN28A LIN28B LITAF LMX1A LMX1B LYL1 MAF MAFA MAFB MAFF MAFG MAFK MAX MAZ MBD1 MBD2 MBD3 MBD4 MECOM MECP2 MEF2A MEF2B MEF2D MEIS1 MEIS2 MEIS3 MEOX1 MEOX2 MESP1 MESP2 MGA MIER3 MITF MIXL1 MLX MLXIP MLXIPL MNT MNX1 MSC MSGN1 MSX1 MSX2 MTA1 MTA2 MTA3 MTF1 MXD1 MXD3 MXD4 MXI1 MYB MYBL1 MYBL2 MYC MYCN MYF5 MYF6 MYNN MYOD1 MYOG MYSM1 MYT1 MYT1L MZF1 NANOG NCOR1 NCOR2 NEUROD1 NEUROD2 NEUROD4 NEUROD6 NEUROG1 NEUROG2 NEUROG3 NFAT5 NFATC1 NFATC2 NFATC3 NFATC4 NFE2 NFE2L1 NFE2L2 NFE2L3 NFIA NFIB NFIC NFIL3 NFIX NFKB1 NFKB2 NFX1 NFXL1 NFYA NFYB NFYC NHLH1 NHLH2 NKX1-1 NKX2-1 NKX2-2 NKX2-3 NKX2-4 NKX2-5 NKX2-6 NKX2-8 NKX3-1 NKX3-2 NKX6-1 NKX6-2 NKX6-3 NOBOX NOTO NPAS1 NPAS2 NPAS3 NPAS4 NR0B1 NR0B2 NR1D1 NR1D2 NR1H2 NR1H3 NR1H4 NR1I2 NR1I3 NR2C1 NR2C2 NR2E1 NR2E3 NR2F1 NR2F2 NR2F6 NR3C1 NR3C2 NR4A1 NR4A2 NR4A3 NR5A1 NR5A2 NR6A1 NRF1 NRL NSD2 OLIG1 OLIG2 OLIG3 ONECUT1 ONECUT2 ONECUT3 OSR1 OSR2 OTP OTX1 OTX2 OVOL1 OVOL2 OVOL3 PATZ1 PAX1 PAX2 PAX3 PAX4 PAX5 PAX6 PAX7 PAX8 PAX9 PBRM1 PBX1 PBX2 PBX3 PBX4 PDX1 PEG3 PGR PHOX2A PHOX2B PIAS1 PIAS2 PIAS3 PIAS4 PINX1 PITX1 PITX2 PITX3 PKNOX1 PKNOX2 PLAG1 PLAGL1 PLAGL2 PMS1 POU1F1 POU2F1 POU2F2 POU2F3 POU3F1 POU3F2 POU3F3 POU3F4 POU4F1 POU4F2 POU4F3 POU5F1 POU5F1B POU6F1 POU6F2 PPARA PPARD PPARG PRDM1 PRDM10 PRDM12 PRDM13 PRDM14 PRDM15 PRDM16 PRDM2 PRDM4 PRDM5 PRDM6 PRDM8 PRDM9 PREB PROP1 PROX1 PROX2 PRRX1 PRRX2 PTF1A RARA RARB RARG RAX RAX2 RBAK RCOR1 RCOR2 RCOR3 REL RELA RELB REPIN1 RERE REST RFX1 RFX2 RFX3 RFX4 RFX5 RFX6 RFX7 RFX8 RHOXF1 RHOXF2 RHOXF2B RNF138 RORA RORB RORC RREB1 RUNX1 RUNX3 RXRA RXRB SALL1 SALL2 SALL3 SALL4 SATB1 SATB2 SCRT1 SCRT2 SCX SEBOX SETDB1 SETDB2 SHOX SHOX2 SIM1 SIX1 SIX2 SIX3 SIX4 SIX5 SIX6 SMAD1 SMAD2 SMAD3 SMAD4 SMAD5 SMAD6 SMAD7 SMAD9 SMARCC1 SMARCC2 SMARCE1 SNAI1 SNAI2 SNAI3 SNAPC4 SOHLH1 SOHLH2 SOX1 SOX10 SOX11 SOX12 SOX13 SOX14 SOX15 SOX17 SOX18 SOX2 SOX21 SOX3 SOX30 SOX4 SOX5 SOX6 SOX7 SOX8 SOX9 SP1 SP100 SP110 SP140 SP140L SP2 SP3 SP4 SP5 SP6 SP7 SP8 SP9 SPDEF SPI1 SPIB SPIC SPZ1 SREBF1 SREBF2 SRF SRY SSRP1 ST18 STAT1 STAT2 STAT3 STAT4 STAT5A STAT5B STAT6 SUB1 TADA2A TADA2B TAL1 TAL2 TBR1 TBX1 TBX10 TBX15 TBX18 TBX19 TBX2 TBX20 TBX21 TBX22 TBX3 TBX4 TBX5 TBX6 TBXT TCF12 TCF15 TCF21 TCF23 TCF3 TCF4 TCF7 TCF7L1 TCF7L2 TCFL5 TEAD1 TEAD2 TEAD3 TEAD4 TEF TERB1 TERF1 TERF2 TFAM TFAP2A TFAP2B TFAP2C TFAP2D TFAP2E TFAP4 TFCP2 TFCP2L1 TFDP1 TFDP2 TFDP3 TFE3 TFEB TFEC TGIF1 TGIF2 TGIF2LX TGIF2LY THAP1 THAP10 THAP11 THAP12 THAP2 THAP3 THAP4 THAP5 THAP6 THAP7 THAP8 THAP9 THRA THRB TLX1 TLX2 TLX3 TOX TOX2 TOX3 TOX4 TP53 TP63 TP73 TRERF1 TRPS1 TSC22D1 TSC22D2 TSC22D3 TSC22D4 TSHZ1 TSHZ3 TTF1 TUB TULP1 TULP2 TULP3 TULP4 TWIST1 TWIST2 UBP1 UBTF UBTFL1 UNCX USF1 USF2 USF3 VAX1 VAX2 VDR VENTX VEZF1 VSX1 VSX2 VTN WIZ WT1 XBP1 YBX1 YBX2 YY1 YY2 ZBED1 ZBED2 ZBED3 ZBED4 ZBTB1 ZBTB10 ZBTB11 ZBTB12 ZBTB16 ZBTB17 ZBTB2 ZBTB20 ZBTB24 ZBTB25 ZBTB26 ZBTB3 ZBTB32 ZBTB33 ZBTB34 ZBTB35 ZBTB37 ZBTB38 ZBTB4 ZBTB40 ZBTB41 ZBTB42 ZBTB43 ZBTB44 ZBTB45 ZBTB46 ZBTB47 ZBTB48 ZBTB49 ZBTB6 ZBTB7A ZBTB7B ZBTB7C ZBTB8A ZEB1 ZEB2 ZFAT ZFHX3 ZFHX4 ZFP1 ZFP14 ZFP2 ZFP28 ZFP3 ZFP30 ZFP37 ZFP41 ZFP42 ZFP57 ZFP62 ZFP64 ZFP82 ZFP90 ZFP91 ZFPM1 ZFPM2 ZFTA ZFX ZFY ZGLP1 ZHX1 ZHX2 ZHX3 ZIC1 ZIC2 ZIC3 ZIC4 ZIC5 ZIK1 ZIM2 ZIM3 ZKSCAN1 ZKSCAN2 ZKSCAN3 ZKSCAN4 ZKSCAN5 ZMIZ1 ZMIZ2 ZNF10 ZNF100 ZNF101 ZNF107 ZNF114 ZNF117 ZNF12 ZNF121 ZNF124 ZNF132 ZNF133 ZNF134 ZNF135 ZNF136 ZNF138 ZNF14 ZNF140 ZNF141 ZNF142 ZNF143 ZNF146 ZNF148 ZNF154 ZNF155 ZNF157 ZNF16 ZNF160 ZNF165 ZNF169 ZNF17 ZNF174 ZNF175 ZNF177 ZNF18 ZNF180 ZNF181 ZNF182 ZNF184 ZNF189 ZNF19 ZNF195 ZNF197 ZNF2 ZNF20 ZNF200 ZNF202 ZNF205 ZNF208 ZNF211 ZNF212 ZNF213 ZNF214 ZNF215 ZNF217 ZNF219 ZNF22 ZNF221 ZNF222 ZNF223 ZNF224 ZNF225 ZNF226 ZNF227 ZNF229 ZNF23 ZNF230 ZNF232 ZNF233 ZNF234 ZNF235 ZNF236 ZNF239 ZNF24 ZNF248 ZNF25 ZNF250 ZNF251 ZNF253 ZNF254 ZNF256 ZNF257 ZNF26 ZNF263 ZNF264 ZNF266 ZNF267 ZNF268 ZNF273 ZNF274 ZNF275 ZNF276 ZNF28 ZNF280D ZNF281 ZNF282 ZNF283 ZNF284 ZNF285 ZNF286A ZNF287 ZNF292 ZNF296 ZNF3 ZNF30 ZNF300 ZNF302 ZNF304 ZNF311 ZNF317 ZNF319 ZNF32 ZNF320 ZNF324 ZNF324B ZNF329 ZNF331 ZNF333 ZNF334 ZNF335 ZNF337 ZNF33A ZNF33B ZNF34 ZNF341 ZNF343 ZNF345 ZNF347 ZNF35 ZNF350 ZNF354A ZNF354B ZNF354C ZNF358 ZNF362 ZNF366 ZNF367 ZNF37A ZNF382 ZNF383 ZNF384 ZNF391 ZNF394 ZNF396 ZNF397 ZNF398 ZNF407 ZNF408 ZNF41 ZNF410 ZNF415 ZNF416 ZNF417 ZNF418 ZNF419 ZNF420 ZNF423 ZNF425 ZNF426 ZNF429 ZNF43 ZNF430 ZNF431 ZNF432 ZNF433 ZNF436 ZNF439 ZNF44 ZNF440 ZNF441 ZNF442 ZNF443 ZNF444 ZNF445 ZNF446 ZNF449 ZNF45 ZNF451 ZNF454 ZNF460 ZNF461 ZNF467 ZNF468 ZNF469 ZNF470 ZNF471 ZNF473 ZNF479 ZNF48 ZNF480 ZNF483 ZNF484 ZNF485 ZNF486 ZNF490 ZNF491 ZNF492 ZNF493 ZNF496 ZNF497 ZNF500 ZNF501 ZNF502 ZNF506 ZNF507 ZNF510 ZNF512 ZNF512B ZNF513 ZNF514 ZNF516 ZNF517 ZNF519 ZNF521 ZNF524 ZNF526 ZNF527 ZNF528 ZNF529 ZNF530 ZNF532 ZNF534 ZNF536 ZNF540 ZNF541 ZNF543 ZNF544 ZNF546 ZNF547 ZNF548 ZNF549 ZNF550 ZNF551 ZNF552 ZNF554 ZNF555 ZNF556 ZNF557 ZNF558 ZNF559 ZNF560 ZNF561 ZNF562 ZNF563 ZNF564 ZNF565 ZNF566 ZNF567 ZNF568 ZNF569 ZNF57 ZNF570 ZNF571 ZNF572 ZNF573 ZNF574 ZNF575 ZNF576 ZNF577 ZNF579 ZNF580 ZNF581 ZNF582 ZNF583 ZNF584 ZNF585A ZNF585B ZNF586 ZNF587 ZNF589 ZNF594 ZNF596 ZNF597 ZNF599 ZNF600 ZNF606 ZNF607 ZNF610 ZNF611 ZNF613 ZNF614 ZNF615 ZNF616 ZNF619 ZNF620 ZNF621 ZNF623 ZNF624 ZNF625 ZNF626 ZNF627 ZNF628 ZNF629 ZNF630 ZNF639 ZNF641 ZNF644 ZNF646 ZNF648 ZNF649 ZNF652 ZNF653 ZNF655 ZNF658 ZNF660 ZNF662 ZNF664 ZNF665 ZNF667 ZNF668 ZNF669 ZNF670 ZNF671 ZNF672 ZNF674 ZNF675 ZNF676 ZNF677 ZNF678 ZNF679 ZNF680 ZNF681 ZNF682 ZNF683 ZNF684 ZNF687 ZNF688 ZNF689 ZNF69 ZNF691 ZNF692 ZNF696 ZNF697 ZNF699 ZNF7 ZNF70 ZNF700 ZNF701 ZNF705A ZNF705D ZNF705G ZNF707 ZNF708 ZNF709 ZNF71 ZNF710 ZNF711 ZNF713 ZNF714 ZNF716 ZNF717 ZNF732 ZNF736 ZNF737 ZNF74 ZNF740 ZNF746 ZNF749 ZNF75A ZNF75D ZNF76 ZNF763 ZNF764 ZNF765 ZNF766 ZNF768 ZNF77 ZNF770 ZNF771 ZNF772 ZNF773 ZNF774 ZNF775 ZNF776 ZNF777 ZNF778 ZNF780A ZNF780B ZNF782 ZNF783 ZNF784 ZNF785 ZNF786 ZNF787 ZNF789 ZNF79 ZNF790 ZNF791 ZNF792 ZNF793 ZNF799 ZNF8 ZNF80 ZNF800 ZNF805 ZNF808 ZNF81 ZNF813 ZNF814 ZNF816 ZNF821 ZNF823 ZNF827 ZNF83 ZNF831 ZNF836 ZNF837 ZNF84 ZNF841 ZNF844 ZNF845 ZNF846 ZNF85 ZNF852 ZNF860 ZNF865 ZNF875 ZNF878 ZNF879 ZNF880 ZNF90 ZNF91 ZNF92 ZNF93 ZNF98 ZNF99 ZSCAN1 ZSCAN10 ZSCAN12 ZSCAN16 ZSCAN18 ZSCAN2 ZSCAN20 ZSCAN21 ZSCAN22 ZSCAN23 ZSCAN29 ZSCAN30 ZSCAN4 ZSCAN5A ZSCAN5B ZXDA ZXDB ZXDC ZZZ3
Column: mmc3.xlsx-Sheet1-Supplemental_Table_2_List_of_genes_used_in_the_heatmap_analyses
Caption: the transcriptomes of primary EMSFs and D14 EBs compared with hiPSCs (Figure 5C). See **Table S2**  Table S2. List of Genes Used in the Heatmap Analyses

Genes (133): AKAP8 ANAPC1 ANAPC10 ANAPC11 ANAPC13 ANAPC2 ANAPC4 ANAPC5 ANAPC7 AURKA AURKB AURKC BIRC5 BUB1 BUB1B BUB3 CBX3 CBX5 CCNA1 CCNA2 CCNB1 CCNB2 CCNB3 CCNE1 CCT2 CCT3 CCT4 CCT5 CCT6A CCT6B CCT7 CCT8 CDC14A CDC16 CDC20 CDC23 CDC25A CDC26 CDC27 CDC45 CDC6 CDC7 CDCA3 CDK1 CDK2 CDT1 CENPA CENPB CENPC CENPE CENPF CENPH CKS1B DBF4 DBF4B DSN1 DYNC1H1 E2F1 FBXO5 FZR1 GMNN H1-0 H1-1 H1-10 H1-2 H1-3 H1-4 H1-5 H1-6 H1-8 H3-3A H3-3B H3-4 INCENP KIF22 KNTC1 MAD1L1 MAD2L1 MAD2L2 MCM10 MCM2 MCM3 MCM4 MCM5 MCM6 MCM7 MIS12 NCAPD2 NCAPD3 NCAPG NCAPG2 NCAPH NCAPH2 NDC80 NEK2 NSL1 NUF2 ORC1 ORC2 ORC3 ORC4 ORC5 ORC6 PLK1 PMF1 PMF1-BGLAP POLA1 POLA2 PPP2CA PPP2CB PRIM1 PRIM2 PRKACA PRKACB PRKACG PTTG1 RASSF1 RPA1 RPA2 RPA3 SKP2 SMC2 SMC4 SPC24 SPC25 TCP1 TFDP1 TOP1 TOP2A TOP2B ZW10 ZWILCH ZWINT
Column: mmc3.xlsx-Sheet1-Unnamed_1
Caption: the transcriptomes of primary EMSFs and D14 EBs compared with hiPSCs (Figure 5C). See **Table S2**  Table S2. List of Genes Used in the Heatmap Analyses

Genes (232): ACTA1 ACTA2 ACTB ACTC1 ACTG1 ACTG2 ACTN1 ACTN2 ACTN3 ACTN4 ACTR2 ACTR3 ACTR3B AKT1 AKT2 AKT3 ARPC1A ARPC1B ARPC2 ARPC3 ARPC4 ARPC5 ATF2 AXIN1 AXIN2 BCAR1 BCL2 CALD1 CASP9 CAV1 CCND1 CDC42 CDH1 CDH2 CDH5 CDKN1A CDKN2B CFL1 CFL2 CHUK CLDN1 COL4A1 COL4A2 COL4A3 COL4A4 COL4A5 COL4A6 CREB1 CRK CSNK2A1 CSNK2A2 CSNK2B CTNNB1 DLL4 DOCK1 DSTN DVL1 DVL2 DVL3 EDN1 EDNRA EGF EGFR EIF4E EIF4EBP1 FGF2 FGFR1 FN1 FOXO3 FRAT1 FZD1 FZD10 FZD2 FZD3 FZD4 FZD5 FZD6 FZD7 FZD8 FZD9 GRB2 GSK3B HEY1 HGF HRAS IL1B IL1R1 ILK JAG1 JUN KDR LAMA1 LAMB1 LAMC1 LEF1 LIMK1 LIMK2 LRP5 MAP2K1 MAP2K2 MAP2K3 MAP3K11 MAP3K7 MAPK1 MAPK11 MAPK12 MAPK13 MAPK14 MAPK3 MDM2 MET MKNK1 MMP13 MMP2 MMP7 MMP9 MTOR MYC MYL1 MYL11 MYL12A MYL12B MYL2 MYL3 MYL4 MYL5 MYL6 MYL6B MYL7 MYL9 MYLK MYLK2 MYLK3 NLK NOTCH1 NOTCH4 NUCLEOLIN OCLN OSM PAK1 PDGFA PDGFB PDGFD PDGFRA PDGFRB PIK3CA PIK3CB PIK3CD PIK3R1 PIK3R2 PIK3R3 PLAT PLAU PLAUR PLG PPARD PPP1CB PPP1R12A PTK2 PXN RAC1 RAF1 RELA RHEB RHOA RNF111 ROCK1 ROCK2 RPS6KA5 SERPINE1 SERPING1 SHC1 SKIL SMAD2 SMAD3 SNAI1 SNAI2 SOS1 SOS2 SP1 SRC SRF TAB1 TCF3 TCF7 TCF7L1 TCF7L2 TGFB1 TGFB2 TGFB3 TGFBR1 TGFBR2 TGIF1 TJP1 TLN1 TLN2 TNF TNFRSF1A TP53 TPM1 TSC2 TWIST1 VAV1 VCL VEGFA VIM VTN WASL WIF1 WNT1 WNT10A WNT10B WNT11 WNT16 WNT2 WNT2B WNT3 WNT3A WNT4 WNT5A WNT5B WNT6 WNT7A WNT7B WNT8A WNT8B WNT9A WNT9B XIAP ZEB1 ZEB2 ZFYVE9
Column: mmc3.xlsx-Sheet1-Unnamed_2
Caption: the transcriptomes of primary EMSFs and D14 EBs compared with hiPSCs (Figure 5C). See **Table S2**  Table S2. List of Genes Used in the Heatmap Analyses

Paper: PMC6234962
